Source: Rummagene, which extracts columns of genes from supplementary tables. Genes are given as human symbols even where the study used another organism, and not in the table's order.

Genes (11): CACNA1S, CYP2B6, CYP2C9, CYP4F2, DPYD, G6PD, NUDT15, RYR1, SLCO1B1, TPMT, UGT1A1
Column: 41525_2022_283_MOESM2_ESM.xlsx-CPIC_Accession_Information-Gene; 41525_2022_283_MOESM4_ESM.xlsx-Novel_Previously_described_var-Supplementary_Data_3_Known_and_novel_variants_discovered_in_clinically_actionable_pharmacogenes_studied
Caption: alleles found per gene out of the total number of actionable alleles (n = **1**)  Supplementary Data 1

Genes (15): CACNA1S, CFTR, CYP2B6, CYP2C19, CYP2C9, CYP2D6, CYP3A5, DPYD, G6PD, HLA-A, HLA-B, IFNL3, NUDT15, SLCO1B1, UGT1A1
Column: 41525_2022_283_MOESM5_ESM.xlsx-CPIC_guidelines-Unnamed_1
Caption: guidelines revealed that 11 of these genes can be comprehensively informed (CACNA1S, CYP2B6, CYP2C9, CYP**4**)  Supplementary Data 4

Genes (6): CYP2D6, CYP4F2, HLA-B, OPRM1, RYR1, TPMT
Column: 41525_2022_283_MOESM5_ESM.xlsx-CPIC_guidelines-Unnamed_2
Caption: guidelines revealed that 11 of these genes can be comprehensively informed (CACNA1S, CYP2B6, CYP2C9, CYP**4**)  Supplementary Data 4

Genes (13): AMACR, CACNA1S, CYP2B6, CYP2C9, DPYD, G6PD, LTF, NUDT15, PRB1, RYR1, SLCO1B1, TPMT, UGT1A1
Column: 41525_2022_Article_283.nxml--Gene
Caption: Allele diplotype to phenotype conversion revealed that 4646 individuals (95.**1**)  Pharmacogenetic phenotypes in the populationPercentage of the populationCACNA1SMHSCYP2B6IMPMRMURMCYP2C9CYP4F2bDPYDG6PDDeficientDeficient (CNSHA)NUDT15RYR1SLCO1B1IFLFTPMTUGT1A1

Paper: PMC8857256
